Gene lists read by software from the paper's tables and supplementary files (Rummagene). Names were converted to human gene symbols, whatever the organism studied; row order is not kept.

Genes (771): AAMP, ABCA3, ABCA5, ABCC8, ABCG1, ACE, ADAMTS12, ADAMTS9, ADD1, ADGRD2, ADGRL3, ADGRV1, ADH5, ADSS2, AFG3L2, AHDC1, AHNAK2, AHSA1, AK2, AKT1, ALG10, ALG9, ALK, ALKBH8, ALMS1, ALPK2, AMPD1, ANAPC5, ANKMY1, ANKRD29, ANKRD30B, ANKRD6, ANO4, ANO6, ANP32E, ANXA4, ANXA9, APBA2, APBB2, APOA4, ARFGEF2, ARHGAP20, ARHGEF33, ARHGEF5, ARHGEF9, ARID2, ARID3B, ARL13B, ASH1L, ATAD2, ATG10, ATN1, ATP10B, ATP11B, ATP5F1B, ATP5PB, ATP7B, ATXN1L, ATXN7L3, B3GNT3, BAZ2A, BBS1, BCL2L12, BCL9, BCOR, BDH1, BHLHE23, BICRA, BLOC1S5, BLTP1, BLVRA, BNC2, BRCA2, BRINP3, BRWD1, BUD31, C1QC, CACNA1G, CAD, CAND1, CAND2, CAV3, CCDC126, CCDC169, CCDC30, CCDC34, CCDC39, CCDC40, CCDC85C, CCDC88C, CCDC92, CCN1, CD2, CD93, CDC27, CDC37, CDCA4, CDH23, CDK6, CDKL5, CECR2, CELSR2, CENPA, CENPE, CEP290, CEP350, CEP85, CERCAM, CFAP100, CFB, CGRRF1, CHAF1A, CHST6, CHTF8, CKAP5, CLASP2, CLCN4, CLIP2, CLTRN, COBL, COG6, COL11A2, COL12A1, COL18A1, COL1A2, COL6A1, COL6A3, COL6A6, COL7A1, COL8A2, COMMD5, COP1, COPA, COQ9, CPB2, CPN1, CPSF6, CRBN, CSF3R, CSMD1, CST3, CSTF3, CTBP1, CTSL, CTSZ, CTU2, CUBN, CUL7, CYB5B, CYB5R3, CYP2U1, CYP46A1, DAAM2, DAPK3, DCAF1, DCBLD2, DCHS2, DDX19B, DDX21, DDX42, DDX51, DEPDC5, DERL2, DES, DGKQ, DHRS9, DHX57, DIAPH1, DLAT, DLEC1, DLG5, DLGAP3, DLGAP5, DMD, DNM1L, DOC2A, DOCK10, DOCK5, DOK2, DPP3, DRC3, DRG2, DSCC1, DST, DTNB, DUSP11, DUSP2, E2F1, E2F8, EBF3, EDF1, EEF1A1, EFCAB14, EHF, EIF1B, EIF2S1, EIF3H, EIF4ENIF1, EIF5B, ELOVL6, EMC2, ENAH, ENTPD6, ENTREP3, EPB41L2, EPHA7, EPRS1, ERF, ESPNL, ESR1, ETNK2, EVI5L, EXOC7, FAM13A, FAM171B, FAM43A, FAM53C, FARSA, FAT1, FAT2, FAT4, FBXO41, FBXO44, FBXO9, FBXW5, FBXW7, FCGBP, FCSK, FHDC1, FKBP8, FLNA, FLNB, FOXO4, FRA10AC1, FRK, FYTTD1, GABRA3, GABRB3, GABRG3, GADL1, GALE, GALNT17, GAPDHS, GARRE1, GASK1B, GATAD2A, GCNT1, GGA1, GGH, GIN1, GLDN, GLI3, GLRA1, GMFB, GNAZ, GNB2, GOLGA1, GON4L, GPATCH4, GPC3, GPR137C, GPR158, GPRC5C, GRM7, GSR, GTF2IRD1, HDAC6, HDHD5, HERC1, HES6, HIP1, HMG20A, HNRNPA0, HP, HP1BP3, HS3ST6, HSP90B1, HSPA9, HSPB7, HTT, ICMT, IER2, IFT38, IGF1, IGF2BP3, IGFN1, IGSF10, IL4I1, IL6R, INCENP, ING4, INO80, INPP4B, INS, INTS4, IQCE, ITGB1BP2, ITPKC, JAK3, KAT6A, KATNA1, KATNAL1, KCNA3, KCNC4, KCNG1, KCNH3, KCNJ8, KCNQ2, KCNS2, KDM4C, KDM5A, KDM5C, KDR, KIAA0319L, KIAA0408, KIAA1671, KIF1B, KIF26B, KMT2A, KRR1, LAD1, LAMA2, LAMA3, LAMA5, LARP1B, LCT, LEF1, LFNG, LIN37, LMAN1, LONP2, LONRF2, LOX, LRBA, LRP1, LRP2, LRR1, LRRC15, LTBP4, LUC7L3, MACF1, MAD1L1, MAK16, MAML3, MAN2B1, MAP3K11, MAP3K6, MARF1, MARS2, MAST2, MATK, MATN2, MBD5, MCAT, MCM2, MCPH1, MDFI, MED1, MEOX1, METTL6, MEX3D, MGAT2, MGAT5B, MID1, MINDY4, MIOX, MLF1, MMP20, MPRIP, MRPL35, MRPS18C, MSRB2, MSS51, MT-CO1, MT-CO2, MT-CO3, MT-CYB, MT-ND1, MT-ND2, MT-ND4, MTCL1, MTERF4, MTMR10, MTMR14, MTR, MYC, MYH10, MYNN, MYOD1, MYPN, N4BP2, NANOS1, NANS, NAT2, NAT8, NAV2, NBEAL2, NBR1, NCKAP5, NDUFS2, NDUFS7, NELL2, NES, NFE2L2, NFIB, NFRKB, NFYC, NGRN, NIN, NKX6-2, NME6, NME8, NOAZFP, NOLC1, NOTCH2, NR1H4, NRG3, NRK, NT5DC1, NUDCD1, NUS1, NXNL1, NXPH4, OBSCN, OPN5, OPRL1, OSCP1, OSTM1, P2RX7, P4HB, PABIR2, PABPC4, PACS2, PADI2, PAICS, PAPLN, PARP10, PARP12, PARP4, PARS2, PATJ, PAXBP1, PCSK9, PDE4DIP, PDHX, PDSS1, PDZD2, PELO, PEMT, PEPD, PES1, PFAS, PGAM2, PI4KB, PIF1, PIM3, PIP4K2B, PKD1, PKN2, PLA2G1B, PLEKHG1, PLXNA2, PLXNA4, PMPCB, PNISR, PNKP, PNMA2, PNPT1, PNRC1, POGK, POLA2, POLDIP2, POLI, POLN, POLR1A, POLR2A, POLR2C, POMT2, POU4F2, PPHLN1, PPIG, PPIH, PPP1R12B, PPP1R3G, PPRC1, PRDM16, PREP, PRPF38B, PRR13, PRRC2B, PRRT3, PSD2, PSMC5, PSMD1, PSMG2, PTCHD1, PTGIR, PTPN12, PTPN18, PTPRC, PTPRN2, PTPRQ, PYGL, R3HDM2, RAB14, RAB23, RAB40C, RAD54B, RALA, RALBP1, RASAL2, RBL2, RBM42, RBPMS2, RECQL5, REV1, RFX2, RFXANK, RHEBL1, RILPL1, RIN3, RIOX2, RMND5B, RNF115, RNF213, RNF24, RNF4, RNPS1, RP2, RPL10A, RPL13A, RPL14, RPL15, RPL19, RPL36A, RPL9, RPLP1, RPS12, RPS17, RPS3A, RPS6, RPS7, RRAS2, RRH, RRN3, RS1, RTL1, RTL4, RTL9, RUNX1T1, RUSC1, SAFB, SATB1, SBNO1, SCARF1, SCLT1, SCUBE1, SCYL3, SEC63, SECISBP2, SECISBP2L, SELE, SELENOM, SEPHS1, SERPINE2, SESN2, SETBP1, SETD2, SEZ6L2, SF1, SF3B4, SFPQ, SFR1, SFXN4, SGCG, SH3BP5, SHISA5, SHTN1, SI, SIGLEC1, SIK3, SIPA1L1, SIRT7, SLC10A4, SLC12A1, SLC12A3, SLC15A2, SLC18A2, SLC1A1, SLC1A6, SLC22A14, SLC22A16, SLC22A2, SLC25A24, SLC25A5, SLC28A2, SLC31A1, SLC35E1, SLC35F4, SLC39A12, SLC39A13, SLC39A14, SLC41A1, SLC52A2, SLC6A12, SLC6A15, SLC7A13, SLC9A5, SLCO2A1, SLIT2, SLX4, SMAD9, SMAP1, SMARCA2, SMC6, SMG7, SMNDC1, SND1, SNX15, SNX6, SOX10, SP9, SPARCL1, SPINT2, SPNS3, SPPL3, SQSTM1, SRCAP, SREK1IP1, SRFBP1, SRGAP2B, SRPX, SRRT, ST6GALNAC1, ST8SIA5, ST8SIA6, STAM, STIL, STK11IP, STK35, STK39, STRN, STX4, STXBP4, SUGP1, SULT4A1, SZT2, TACC1, TACR2, TAF1C, TAFA5, TBX18, TBXAS1, TCP11L1, TENM4, TENT5D, TFAP2C, THAP6, THOP1, TIAL1, TLNRD1, TLR1, TLR8, TM2D3, TMBIM1, TMEFF1, TMEM120A, TMEM131L, TMEM160, TMEM170A, TMEM183A, TMEM200C, TNC, TOP1MT, TOX3, TP53BP1, TP63, TRDN, TRIM24, TRIM25, TRIP6, TRMT13, TRMT61B, TRPM7, TRPV4, TRRAP, TSEN2, TSPAN11, TTC28, TTN, TUBGCP2, TUFM, TULP4, TUSC3, TUT4, U2AF1, U2AF2, UBA6, UBALD2, UBE2D4, UBR4, UBTF, UCMA, UCP3, UNC79, UNC80, UROD, USH2A, USP22, USP28, USP39, USPL1, UXS1, VASP, VAV3, VCPIP1, VPS28, VPS36, VPS37C, VPS4A, VRK3, VSIG10, VTI1A, WDR37, WDR45B, WDR62, WDR75, WDR76, WFDC2, WIPF1, WIPF3, WNK2, WNK4, WNT5A, WTAP, XAB2, XDH, XPNPEP1, XYLT2, YES1, YTHDC1, ZBED4, ZBED6, ZBTB25, ZC3H12D, ZC3H13, ZC3H18, ZC3H8, ZC3HC1, ZDHHC14, ZFC3H1, ZFHX2, ZFHX4, ZFYVE9, ZNF142, ZNF407, ZNF462, ZNF473, ZNF516, ZNF518B, ZNF532, ZNF592, ZNF646, ZNF696, ZNF707, ZNF721, ZNF784, ZNF821, ZNF827, ZNF865, ZNRF2
Column: 1471-2164-14-185-S4.xls-Lineage-specific_dup_genes-Unnamed_1
Caption: Teleost fish genomes underwent an additional round of genome duplication [2**4**]  Additional file 4Genes duplicated in N. furzeri. List of duplicated genes identified in the N. furzeri transcript catalogue  Click here for file

Genes (30): ADAMTSL2, ASPN, CKAP4, COL10A1, CREB3L1, CYP1B1, CYTL1, ENPEP, FKBP9, FMOD, GJA1, GPX7, HSP90AA1, IFITM5, IGF2BP3, LOXL4, MFAP4, P3H4, PCMTD1, PECR, PHGDH, PLEKHH1, PYROXD2, RCN3, RRBP1, SGMS2, SMPD3, SP7, TPO, WDHD1
Column: 1471-2164-14-185-S6.xls-Skin-Lists_of_differentially_expressed_genes_in_skin_of_old_vs_young_N_furzeri_individuals; 1471-2164-14-185-S9.xls-Skin-List_of_differentially_expressed_genes_in_skin_of_old_vs_young_N_furzeri_and_their_confirmation_in_zebrafish
Caption: (DEGs) were found in each of the two tissues, respectively (p ≤ 0.01, DESeq [2**6**)  Additional file 6N. furzeri ageing-related genes in skin and brain. Lists of differentially expressed genes in skin and brain of N. furzeri detected by RNA-seq  Click here for file

Genes (34): AHNAK, ANLN, APCS, ARRDC2, ARRDC3, CCNB1, CDCA7, CEBPB, CKAP2L, CTSS, DEDD2, DLGAP5, FKBP5, GPNMB, GPR84, H2AZ2, H3-3B, IRF1, ISYNA1, ITGAM, MCM4, MCM5, MCM6, MPEG1, NCF1, PLK1, PRL, PTPRC, RACGAP1, RNF213, RRM2, SLC25A22, TUBB, ZNFX1
Column: 1471-2164-14-185-S6.xls-Brain-Lists_of_differentially_expressed_genes_in_brain_of_old_vs_young_N_furzeri_individuals

Paper: PMC3605293
